Gene lists read by software from the paper's tables and supplementary files (Rummagene). Names were converted to human gene symbols, whatever the organism studied; row order is not kept.

Genes (1001): KRT13, PDLIM1, CALML5, ZDHHC5, EFNB2, P2RY2, S100A11, RUSC1, RAB40C, OTUB1, ADRM1, MED24, CHTF8, DECR1, GRHPR, ARF5, MRPL43, ALDH4A1, CKMT1B, P4HB, PLIN3, DHPS, PKM, ANXA2, GABRE, ACSF2, NAA10, NPC2, MACROH2A1, GJB3, NDUFV1, KDF1, CLCA2, CCDC124, SLPI, TEAD4, CAPN1, MARVELD1, IRF6, JAGN1, ZFYVE21, KRT14, MMP1, TUBB6, FSCN1, SLC61A1, STARD5, PLEK2, MTSS1, PPM1J, PSMD9, FTSJ1, DAXX, IL1RAP, CAPG, TNFRSF10B, AK4, SOX15, TFCP2L1, ADK, KRT7, IGFBP6, CWC27, EIF6, VTA1, KHDC1L, GJA1, CELSR2, TGFBI, SLC22A23, BAD, MRPL14, LAMC2, EMC6, SLC25A39, TBC1D2, LRRC8A, ANXA8, AGTRAP, PEF1, BRMS1, CKAP4, HERC6, TMEM54, DGKA, MRPS24, SYPL1, TMEM45A, PPP2R3A, RASSF7, MIPEP, P3H2, SLC44A1, TCP11L1, S100A10, CYP27B1, EPS8L2, ATIC, FAT1, AP1S1, AGPAT2, PXN, HEPHL1, NDUFAF2, SLC2A1, PLEKHA1, GRB7, KIZ, TMPRSS11D, IL22RA1, RNF39, SDC4, SERPINB13, BICD2, DDX41, IGFBP2, CNOT12, CYP39A1, CDHR1, SSH3, MAN1B1, NCLN, PLEC, LRRC8D, TLCD3A, TNFRSF6B, PPIF, YKT6, VAV2, PTK7, MRPS16, PRDX5, CIDEB, IFIT1, PEBP1, ZNF511, HRAS, TFAP2A, KANK1, BLVRA, EXT1, ACSL3, NMI, TRAK1, GNAI1, DEGS1, MMP28, SAA2, COL7A1, SHMT2, DGCR2, MYOF, KCTD11, HINT1, DCTN2, DUOX1, IMP3, PERP, OAS2, UBL7, MRPL37, CD109, EXT2, COL17A1, SERINC2, PSMA5, CRYBG2, ALDH1A3, UBE2L6, GFUS, GOLGA5, ALDH7A1, FAM162A, TMEM141, EFNA1, ZDHHC9, NDUFV2, TMEM126A, CLUH, ETS2, APEH, BAIAP2L1, ATAD3B, EIF3C, CHPF, FLOT2, SF3B5, NAGK, LY6D, ZFYVE19, TNS4, GTSF1, DHRS4, PAK6, ERLIN1, PRDX2, LRRC59, IFNGR2, RPUSD1, MMP7, GET3, HGS, MICALL1, LYPLA2, IL20RB, SLC44A5, TMEM254, EIF3B, MAEA, COMT, SEC13, PRKAR1B, CSTA, KCNJ15, NDUFB7, NAV2, SLX9, TMEM154, RTKN, ATP5PO, LDLR, XG, MOV10, STYXL1, GRN, CA9, ID1, PUSL1, GTF2F2, KRT6A, PDLIM4, CROT, ITGA6, PLP2, BCKDK, STEAP3, AP1M2, UBAP2, CLDN12, RPP38, WDR4, EGFR, FBXW9, LGALS7, DAGLB, SHC1, FBXO2, RALBP1, COMMD3, PRNP, CBLC, RGS20, CXCL8, NSA2, AURKAIP1, PPA1, MT1X, RAB38, TECR, SLC10A6, TMEM205, S100A2, ADGRF4, BCKDHA, KLC3, SDC1, DSP, ZNF185, PTRH1, MOCOS, ITPKC, ADPRS, C12orf75, PML, UCN2, AP4M1, MX1, SLC27A4, FADD, IRX4, INKA1, GYS1, CDCP1, CNKSR1, S100A8, CXCL16, GM2A, BRAT1, SLC52A2, LAD1, ECHS1, TRAF7, DPCD, HSPA4L, MST1R, PRKAG1, LPAR3, BTF3, RNF141, GALNT18, MPZL2, SH2D3A, PLEKHG5, AK6, RRP1, HADHA, PTGFRN, AJUBA, IFRD2, HCAR2, CTNNBIP1, UPP1, DMAC2, EXOSC5, VAV3, PLS3, LZIC, POLE4, MYO10, LGALS9C, LAMA3, CDA, FPGS, PLTP, VCP, CA12, PMM2, MT1E, COMTD1, CTNNA1, ARHGEF4, POP7, LPAR6, CNTN1, BTBD10, COL4A5, DDX49, MSLN, AAAS, TRIP4, PGM2, SERPINB3, SNX17, LRIG3, KRT6C, CLIP1, THBD, REXO2, ARL4D, ATG9A, GSTZ1, MFN2, MEMO1, ADRB2, HSBP1L1, TMEM101, BAIAP2, COXFA4L2, SACK1A, MRPL52, CAST, LIMA1, ENO1, TP73, CERS3, STXBP2, GSDMC, VDAC2, HSPA2, HSPB1, CCND1, WDR91, SLC25A43, SUGT1, LYPD3, DHRS1, SFN, SNAI2, TUBA1C, KRT17, BAK1, GPAA1, NAPRT, CTSB, GLRX3, FLRT3, INTS11, ZDHHC12, SCO2, ARHGEF37, MPZL1, DENND2C, ITPR3, GNG12, AQP3, ADM, TRMT1, EDN2, ANXA4, AP2S1, BST2, RAET1G, DUSP11, ESRRA, NHSL3, HACL2, HACD2, ALG14, ITPA, CCL20, LAMP2, SMPD4, VAMP8, PCMT1, CSNK2B, KRT16, CLSTN1, MMS19, NTMT1, TMEM179B, PRSS8, SLC38A5, IPPK, S100A9, GPN2, PPP1R14B, HOOK2, CXCL10, PYGL, AGRN, PCDH7, TLR2, SLC16A1, CAV2, BDKRB1, WLS, PTPRZ1, THOC7, PAQR7, ECHDC1, CYB5R1, PPP1R13L, NDFIP2, S100A14, PKP3, GNPDA1, ARMC6, SEMA3C, S100A13, ATP1A1, NIPAL4, UBE2F, AHNAK2, RAC1, TRIM47, NRP2, IFI44, RPE, C18orf21, PEDS1, PYCARD, LAMTOR1, EFTUD2, TSPO, TNFRSF21, SDCBP2, TENM2, IL1RN, RAB11A, TRAPPC3, WDR83OS, ACOT11, AACS, GJB6, DDX56, VTI1B, USB1, PPP2R1A, STON2, CAPNS2, TNFRSF12A, IMPDH1, TAX1BP3, SEPHS2, SEPTIN10, ATP6V0D1, TMEM91, LYPLA1, MROH1, HSD17B10, CA2, PLEKHJ1, CARHSP1, HADHB, NUDT22, RBP1, NIPSNAP3A, TGM1, CRYZ, FZD6, MET, CASP7, EXOC3, DIP2B, FEM1B, NCK1, RAB3D, NDE1, EPHB4, GPX1, CNDP2, EIF4E2, PLEKHG3, LYPD5, CUX1, EI24, HOMER3, ST14, DHX32, CHMP1A, PLD2, TP53AIP1, APOL1, RIOK3, ATP6V1D, TWF1, JPT2, DPP3, FABP5, TUBA4A, PDP1, DSC3, CSTB, DBNL, GPNMB, ZNF385A, PTHLH, FERMT1, STK25, LY6E, HIBCH, NECTIN1, LGALS7B, MSANTD3, CHCHD1, CARD10, PISD, ITGB4, FGFBP1, RNF144B, PEX10, MUC1, COQ4, DYNLT1, PDPN, COASY, GRINA, FASTKD4, WDFY2, YARS1, UROD, PTPN3, UCHL3, SAA1, SLC39A1, MFAP2, ATL3, IFI6, DNAJC5, EIF3I, BCS1L, PLAU, HBEGF, SPHK1, RPUSD3, ZNF133, RNF126, GNA15, RIPK4, MED11, ATP1B1, PANX1, IGFBP3, SLC6A9, GALNS, HSPB3, MALL, PROM2, MAD1L1, PHPT1, ACOT8, MMP3, KRT5, PIP4K2C, PRELID1, PLXNA1, HDAC1, PLA2G4F, KREMEN2, CHCHD2, SERPINB5, HDGF, ARHGEF28, GPR87, PGAM1, GCDH, GIPC1, SDR16C5, ARL6IP6, DST, TACC2, SRM, S1PR5, XPNPEP1, GJB5, CASP1, DNPEP, KRT75, NOSIP, ITGA3, EIPR1, TPD52L2, RIN1, LTB4R, STAP2, B3GNT5, DCTN1, ZNF395, TXNDC17, F2RL1, LSR, SSX2IP, RFXANK, SLC6A11, PPIA, AASDHPPT, EGLN3, PPP1R14C, HS6ST1, FKBP9, MTHFD1, LY6K, IFT25, DCTD, FLNB, TJP2, CDS1, SYT8, UQCRC1, TMED3, NUDCD3, IGF1R, C3orf52, KCTD1, ALS2CL, AK2, SGSM3, IMPDH2, SLC7A5, OSR2, YIF1A, DAAM1, MAPK6, AAMP, AIM2, AIG1, NOLC1, USP18, S100A7, HOOK1, COMMD8, UNC45A, MCAT, PARP3, ZDHHC16, SLC7A1, CAPNS1, ATP5MK, CLTA, LGALS9B, BDKRB2, SMYD2, SLC4A3, STARD10, POLR2J, POLD1, CDK16, CCN6, NOP16, MYC, MAL2, UBAC1, OCIAD2, LSS, POP4, CSNK1A1, GPSM2, HNRNPF, RCE1, PSMB8, HSF1, CDR2L, C14orf119, FHL2, HMOX2, KLK5, DLL1, TOR2A, MRPL15, TENT5B, LTB4R2, PPP4C, DUSP7, THSD1, SLC2A9, NEFM, ATP6V1F, DUSP23, FOSL1, KYNU, MRRF, DMKN, INAVA, SERINC5, ARRDC1, SPINK6, HMGN1, IFI35, CDCA4, HIP1R, MMP10, PALB2, ANXA3, THEM6, RBBP8, CKMT1A, TMEM63B, HEBP2, TNFAIP1, PIH1D1, BNC1, DLK2, SULF2, PTPRK, RAD23A, OAS1, EBPL, CDK7, PPIC, CTSC, CXCL14, TIMM13, EXOC6B, CASP14, PSMD5, ADAM15, DSG1, ALKBH3, SLCO4A1, SH3BP4, ATP5F1C, VANGL1, C19orf33, APLP2, ADORA2B, COL4A6, JAG1, OVOL1, KLHDC3, EIF3D, SRC, UQCRC2, RARG, GNG5, GSDME, ECSIT, KRT6B, IFI30, ALDH2, PCSK9, RRP9, HAS3, SUN1, RNASEH2A, S100A16, ACY1, TACSTD2, TMBIM1, AFG3L2, DUSP6, DSG3, LYPD6B, KRT15, RABGGTA, MAPKBP1, SERPINE2, NSG1, GSDMD, RBFOX2, DEPDC7, HMGCL, IMPA2, RDH13, ASS1, C6orf141, IGSF3, FGF11, SHARPIN, NLGN4Y, LRRC41, PHLDA3, SH3RF2, MANBAL, RARS1, ADCK5, DUOXA1, ARHGAP5, TPBG, CDH3, SPTLC3, APH1A, JPT1, EPHA1, DHCR24, MRPS33, NDRG1, MAOA, AP1G2, SCRN1, IPO4, NSMCE2, EPHA2, KIAA1217, SLC1A4, CLTB, TMEM79, ATP5F1D, NRG1, SGPP2, EFNA5, HCAR3, GJB2, EPN3, BLCAP, ST6GALNAC2, ELMO3, LRRC42, FAM89A, CDC42EP1, SELENOP, SRD5A1, TNFSF10, PGLS, KIFC3, SQOR, ATP5PB, IDH2, VDAC1, STX10, LGALS3BP, RNF185, ETHE1, JAG2, TMEM171, RTN4, MIB2, C1orf116, C1orf74, EREG, KBTBD7, P4HA2, PSMG1, RNF128, ARPC1A, PKP2, RND3, PFDN1, DNPH1, ITGA2, SYNCRIP, LIMK2, MAGOH, DHRS3, IL1A, C8orf76, TREM2, RIN2, SUCLA2, SLC35A4, CPNE3, ANO1, SLC1A3, PMVK, MRPS17, ARL9, FRMD6, CDH13, RSPH3, PPP4R1, CRABP2, POLR1D, TNK1, IL18, RGS12, TGIF1, GALE, SPINT2, AVPI1, MLST8, ORC5, FAAH, ITGB6, PUS7, NUDT5, GPRC5A, SACK1G, PTS, KCNK6, OAS3, PLEKHF2, SLC39A6, ESRP2, MTG1, SLC35H1, CXADR, SERPINB2, RHOD, TRIM29, CISD1, RMDN3, ZBED2, ERO1A, JUP, BSG, FLII, NOMO1, TNFRSF1A, TSPAN5, GADD45GIP1, OVCA2, TMEM40, TXNDC9, MYO1B, RRAS2, TYMP, F3, FHIP1A, PGM3, EPHB3, NOC2L, MMP13, EFNB1, SPINT1, TOMM34, RPF2, NXT2, ATP6V1H, TRIP6, PPP1CA, ANKLE2, B4GALT2, IFI27, SEMA4B, SYTL1, VSNL1, GJB4, ARPC5L, MCRS1, PDZK1IP1, LTBR, PSMD6, DRC9, CALML3, CXCL1, ALOX15B, HDAC3, MDFI, DTX2, SLC31A2, SPRR1B, TOLLIP, ZFPL1, YIPF3, EHF, GAR1, ADAMTSL5, DYNC2I2, ATAD3A, ATOX1, ARHGEF5, FARSA, ERBB2, FAT2, SIGMAR1, TMEM165, PLXNB2, BNIP3, DSC2, LAMB3, ATP6V1E1, TMEM132A
Column: ADVS-12-2406624-s002.xlsx-Table_S2-Unnamed_21

Genes (143): RRAS2, IPMK, GANAB, CBX4, SUN1, MOGS, VMP1, ATP1A1, NHERF1, TSPAN4, FEM1C, TPST2, DERL2, PFN2, TGFBI, NEU1, ZC3H11A, ADM, PLOD2, EFNA1, PPP1R3C, BNIP3, PLIN2, MAFG, TMEM150A, SOD2, CXXC5, LGALS3BP, SMAD5, DUSP1, PROX1, GRINA, ENO2, ZFP36L1, FBXO22, SDC4, MAP2K2, NT5C, PTGDS, LYSET, HEXB, NTS, SMPDL3A, NPEPPS, OPN3, CTHRC1, DUSP10, THOC6, CEBPD, DUSP6, IARS2, FST, GDF15, NMB, PDXK, PRKCSH, HES1, DDIT3, GADD45G, RHOBTB3, SCARB1, LURAP1L, TMEM45A, BAMBI, WEE1, SPON2, PTTG1IP, ECI1, CXCL2, NAV2, SLC20A1, RAMAC, ERN1, FDX1, SPP1, C11orf24, BCAP31, HILPDA, CSNK1D, TPP1, TUSC3, CADM1, SDHD, CITED2, C1R, TMEM45B, NINJ1, CEBPB, INSIG2, NOL3, NDFIP2, SURF1, CCN2, MXI1, SLC43A3, SPTBN1, AGTR1, ERO1A, WDR45B, DSP, LAPTM4B, GNS, FAM13A, KTN1, HDGF, DGAT1, SOX4, IRS2, IL1RAP, CLDN1, CEBPG, PAG1, APH1A, UPP1, CA9, SOWAHC, TMBIM4, NECTIN2, HSPA9, ISCA1, SIAH1, ALG3, SERPINE1, IRF2BP2, ELF3, TMEM92, CD24, ITGA5, IGFBP1, PGK1, METTL23, IGFBP3, VEGFA, SDF4, CCL20, NDRG1, CDC34, ACO2, SLC39A14, C5orf15, HTRA1, RBCK1, PRKAA2
Column: ADVS-12-2406624-s002.xlsx-Table_S2-Unnamed_22

Genes (423): MCC, SNCAIP, CAMK2B, PCDHA1, KCTD13, BTN3A1, MED13, CADPS, MCM4, CDKN1B, CBX2, POU2F1, LINGO2, GGA2, MAPK6, TBC1D8, SNRPN, GABARAPL1, ACBD5, SDCCAG8, TRIB1, ARL6IP1, TOP2A, FAM222B, MIDN, ATP1B2, ELOVL2, MACO1, ASF1B, CADM3, BARHL1, COL27A1, MCM3, ADD3, MTO1, SRSF2, CIC, MAB21L2, MEA1, MPP3, PRIM1, CENPK, DDX31, CENPQ, GRIA1, NUP93, TRIP10, SLBP, LIG1, MBOAT2, WDHD1, GALK2, IPO13, DSCAML1, ZNF462, MXD1, EXOC5, ZNF273, TAOK1, PTPRZ1, SHCBP1, TAP1, NSF, BTN2A1, NFIX, TK1, SGK1, CDH18, TMEM91, SEPTIN8, ESCO2, ZBTB18, NEK4, CTDSPL2, SMAD1, LRRC37B, PCMT1, SLC6A3, TTC13, NLK, SLC35A1, IFNGR1, DEPDC1B, DNMT1, ABL2, CDC7, IL15, USP1, KNTC1, CERS6, PPP2R1A, SYT6, CDH24, ALAD, JUP, DCBLD2, SEPHS2, PKM, TANGO6, PPP2CA, AHDC1, MACROH2A2, ATP6V1H, ARHGEF12, PPIL4, RNF138, NCAPH2, NCKAP5, NTF3, FNBP1, TMEM160, TRIM26, SMC3, SYCP2L, GNL1, ELOVL5, MRS2, RRM1, INPP5F, TERF2IP, ACSL3, PCLAF, IBTK, MED13L, SMS, NPAS4, ENC1, ATAD2, PPP3CB, DRAXIN, MACF1, CHL1, LEMD1, PIEZO1, REEP1, GMNN, TFRC, ARC, NID2, RNASEH2A, EPB41L1, PDZD4, PHYHIPL, CHD3, LRRC37A2, RBM24, TP73, TBPL1, UNG, C4orf33, SEZ6, SNN, EPHA8, PPM1D, CXXC5, RXRB, CDKN3, CHEK1, DTNB, HELLS, FGF13, KCNIP4, SMARCD3, UNC5D, RPGRIP1, NDUFC2, SMTN, FADS2, NQO2, HPCA, CRY1, WBP2, NOS1AP, HACD3, RIOK1, CDC5L, WBP11, TP53BP2, RASAL2, IQCK, THBS4, BRME1, GMDS, SLC44A2, ELMO2, ZNF569, TBC1D22B, CDCA7, FCHSD2, NR4A2, ZNF441, ATOSA, KIF15, GTF3C4, ARHGAP9, ZNF804A, TRIM9, DAPK1, VPS45, TIGAR, PDCD2, CDK5R1, PNMA1, FBXO28, C2CD3, HOMER1, NAPB, HELZ, DPYSL4, ALDOA, SFXN3, HAGH, INSR, NCAPD3, ZNF154, RALGPS1, UBR1, SPIN1, USP2, ANKRD54, BPHL, C6orf89, PDE2A, TBCC, FRY, NPEPPS, ISYNA1, CEP43, DENND5B, FH, TANC2, CHAF1A, HYDIN, THBS1, UBE2T, MLLT3, ATXN7, ZNF331, RAB4B, RACGAP1, DCN, MYLIP, RSBN1, DAGLB, TRIM37, VANGL2, USP32, ORC3, PPP5C, DIS3L, GRIP2, VEZF1, USF1, FANCA, MSH2, CEP350, MAP7D1, DIRAS2, STX10, BCLAF1, ZNF585A, HDGFL3, SOAT1, BRD2, ACLY, BRPF3, EN2, PSMC3IP, CHODL, PDIK1L, ZWINT, CNP, AKIRIN2, TYMS, HDAC5, RNGTT, ACHE, TCEAL2, EBF1, PAPPA2, THRA, TOR3A, C6orf136, CBX1, DNA2, FREM1, NFYA, BAIAP2, MPC1, LRCH1, CNOT6, RNF182, NAPRT, VPS72, SOBP, MAGI3, PARP6, ASRGL1, CCND2, CDCA5, PGBD1, UBE3A, ZNF184, PIM1, YWHAH, TLE2, MCM6, PRELID3A, ANKRD26, DHFR, PHF1, ACOX1, IER3, ITSN1, KCNJ2, TMEM94, FBXO11, CASP8AP2, REV3L, SPON2, NCAPG, HMGCS1, CEP57L1, MAPRE3, IER2, NPTX1, DISP3, SCAF8, DNM1, RHOT1, MAPRE2, ERI1, ANKRD44, H2AJ, DTL, YPEL2, RREB1, DEGS1, TMEM132B, SAMD3, PKMYT1, GTF2IRD1, WIPF3, MTCH1, EPS8, MSL1, JMJD6, SKA2, CHTF18, ABCF1, LRRC8A, AP5M1, RING1, CDC45, CHAF1B, TGFB3, RGL2, GFPT2, YY1AP1, EXO1, MMD, NUP50, WSB2, DAXX, STARD7, PRKAR2B, CELF4, RAD51AP1, ZNF823, ARL4D, WDR62, DLG5, LYSMD1, RNF144A, MCM5, CMPK1, BAG4, IRF2BPL, MAD2L1BP, ZNF76, CEP250, HCFC2, KCNA5, LMX1A, ATP1B1, AHI1, TULP1, EZR, NSL1, USP22, ERC1, PCNA, ATAD5, NCAPD2, PBK, EOMES, RAD1, SSH2, UGP2, STAT5B, LMNB1, NRN1, SPAG5, CAP2, FAM229B, PHF12, PEX5L, SESN2, PTPN11, PSMD4, PLIN2, HIRIP3, NLGN3, TGFBR3, ST18, TTR, SGSM2, GPD2, PDE4B, KPNA3, BRD8, BRCA1, TPM3
Column: ADVS-12-2406624-s002.xlsx-Table_S2-Unnamed_23

Genes (1011): PPP3CA, AKIRIN2, DYNC1LI2, VARS1, DHX40, SF3A1, DCP1A, FNBP4, RIOK2, NAA16, ANK3, SORD, BTBD7, CCNA2, ADCYAP1, UBALD2, MTF2, ZNF146, CDK16, COPS8, CXADR, NUDT21, JADE1, MAP1B, ATXN2, CD2BP2, TMEM11, KRI1, SRSF1, PRC1, CARS1, KRT17, RAB14, CIC, USP10, PBRM1, RAB3B, ZNF281, RSBN1, USP11, FBXO22, MEOX2, ASPM, PIP4P1, AKIRIN1, ANKRD12, MCRS1, HID1, MPHOSPH10, REXO2, CDH2, PPP4R2, GTSE1, NELL1, RORB, CCNL2, TUFT1, IARS1, IPO9, RSPRY1, TBPL1, SLC38A1, FASTKD4, MED28, PANK3, ARID1A, SAP30BP, PHB1, NCBP2, CCDC50, FEM1B, TFG, BOD1, MAN1A2, WBP11, DHX33, CSTF1, AP4M1, EIF4E, BIK, G2E3, MTF1, POLR2C, YIPF4, MED21, ADM, NOP58, SLC36A4, SLC38A2, FOXO3, CDCA4, HSPH1, PUM1, DNAJC2, CENPL, TPRKB, RSBN1L, RUNX1T1, SRP68, VPS25, CHCHD3, UBALD1, PTPN2, HSPA9, BANP, TRA2A, SRRM4, WDR12, SMYD3, ZNF644, JMJD6, KIAA1586, TOP2A, MIMS1, SGO1, RETREG1, SDHA, PPIL4, CENPW, CLTC, MEST, CSNK1G3, POLR1C, TP53RK, ATF7IP, SPIN1, ENAH, PURB, HOXA7, CCDC86, TM2D3, DBP, PHF3, ZNF638, ZKSCAN1, MYO10, NXT1, TXLNG, TRIM24, NIPAL3, HSPA1B, AAGAB, GSPT2, YARS2, HTATSF1, CHORDC1, ANKRD37, ATP6V1C1, CCNB1IP1, STX1A, CKS2, PMAIP1, MTRF1L, UBE3C, PELP1, DNAJC21, RLIM, C1orf35, LANCL2, MED17, PAIP1, EXOSC9, TAF7, NRXN1, HSPB1, MRPL47, RBM42, SGCG, ZNF622, GPSM2, SRPK2, ZNF830, SNAPC3, MRPS30, DYNLL2, NCAPG2, NIPBL, CCNG2, HUS1, TMX2, LUC7L2, GTF3C1, PPFIA1, WNT10A, IVNS1ABP, TSC22D1, SMC2, PPP4R1, ASPHD1, JMY, UBA1, IFRD1, ARMCX3, PPP1R12A, ATF3, UBE2R2, SPEN, LHX9, KRAS, DUSP12, RP9, GOLGA4, PRRC2B, ELP5, TRIM33, CDCA3, TRIP11, KPNA5, ZNF667, SPPL3, ATP6V1H, SLC35G2, HSF2, TRIM28, CGGBP1, ZNF626, KNSTRN, GCC2, NAA15, PRMT9, TMEM41B, IRF2BP1, KDM6B, CCNT1, RALA, NOVA1, KDSR, UBE2O, ZC3H6, RB1CC1, USP34, ADCY1, PDRG1, PSMD12, ASNS, MSMO1, SPATS2, SMAD1, PHGDH, KHSRP, MTHFD2, USP47, AKAP1, ZNF292, RPP38, HNRNPH3, RAD1, INSM1, KLC1, PHACTR4, DACH1, ARL4A, CWC27, ERF, VEZT, INTU, H2AC20, MAGED1, PHAX, NIP7, AKAP8L, NR4A2, ARID4B, AK2, SUPT20H, EFS, NUP42, IFT20, ACTR3B, CNN3, KMT2C, MEX3A, ZBED5, NGDN, CDKN3, PRPF3, CDCA8, NSD1, TUBB2A, NOAZFP, NME7, GPBP1, KTI12, SHTN1, TLE1, YY1AP1, FHL1, AKAP17A, SYT1, AURKA, LARS1, ARL6IP1, TRMT10C, SMIM14, BUD23, ZNF704, ECE2, ZNF766, USP9X, GKAP1, NARS1, ZNF451, CACUL1, ZPR1, HIRIP3, HUWE1, CLDN4, PRR11, RARS1, FAM171B, NUSAP1, SNRPA, COX19, CEP170, APPBP2, NOL8, FXR2, ICA1, LONRF2, SOX11, LYSMD2, HOXA9, MRPL44, MED1, PHF5A, DNTTIP1, FAM221A, MED13, POGZ, SLC3A2, TSSC4, PRPF4, IP6K2, COQ6, ODR4, CSNK1E, NUDT9, YIF1A, ID1, MACROH2A2, SFPQ, ODF2, NOL11, BRCA1, DBF4, NUF2, SERPINH1, SAFB, HYCC1, RCN2, ACOT7, MARK3, POLDIP3, TES, HOXA10, MOB4, SPOP, MSANTD4, PNMA1, DDR1, ATXN10, SERINC1, TMEM242, INIP, NSFL1C, AURKB, BCAS2, FAM222B, ATG101, SYT13, DAAM1, RGMB, NDC80, ZNF664, ZNF821, CHMP1B, ZC3H14, AHSA1, TMEM87A, C18orf21, TMEM33, BPTF, TARS1, NSUN2, RASGEF1B, PTK7, BRIX1, AMIGO2, H2AC25, SUPT7L, CS, SETD6, ODC1, ARHGAP11A, PAF1, CSE1L, PROX1, SECISBP2L, HAUS8, TP53BP1, DNAJA4, CCNT2, RBBP6, CRK, PTRH2, UHMK1, PAK1IP1, PTTG1, NUMA1, PTOV1, IRF2BPL, ONECUT2, AP2B1, YIPF5, DNAJB2, RABGGTB, GATC, TRIP13, MEIS2, CKAP5, MBNL2, KLHL7, GTPBP4, CASZ1, MRPS18B, BDP1, OTULINL, ATG4D, DNAJB9, RDH14, RCHY1, PSMC6, WIPI2, RAB10, SLC4A1AP, UBAP1, SDHAF2, ELP2, HSPA2, MAFG, PPID, RHOBTB3, DROSHA, FGF12, TPX2, PHF23, PSMA2, XRCC2, SLC25A36, POU2F1, RXRB, PNPT1, SETD5, CLDND1, USP42, SRRT, EBPL, USP36, ENOPH1, BIRC5, DDX55, SPC25, CCDC66, SIAH2, SMC4, PURA, RBBP5, UMPS, NPEPPS, HGS, SIAH1, GADD45A, GLUL, ZNF814, TBL1XR1, KLHDC8A, LHX3, HNRNPH2, C9orf40, WEE1, MARCHF5, TK1, POU3F2, KPNA4, NKAPD1, MTREX, RCC2, CHD7, ZNHIT6, SF3B1, CENPH, ROBO2, DBN1, ARHGEF9, DIAPH3, FABP7, LEO1, PMPCA, VPS72, PPIL1, SLC25A33, GOLGB1, SMARCB1, POGK, MED10, ID4, RRP15, PPP4R3A, MZT1, DNAJB1, CLIC4, SMIM10L1, NELFA, ENOSF1, PITX1, WBP2, AZIN1, BZW2, BAG6, NIFK, TTF1, BSDC1, SMARCE1, RBM6, GOSR1, OTULIN, CCDC47, MRPS2, IRX2, BCL7A, PPP2CA, ELAVL2, PRP4K, AAMP, PSMC4, SUPT6H, BAZ1B, RPE, THSD7A, TRIM13, PSAT1, SCGB1D2, ACLY, CCT7, MYCBP2, CDC20, KIF1B, RFK, KIF5B, SEH1L, EFNA5, UQCC4, AIRIM, KRR1, MAPKAPK5, SAV1, ECSIT, VCF1, SMIM7, SRSF4, BRD9, RASD2, MDM2, FXR1, TSR1, H2BC5, FAF2, YPEL3, ALG2, KIAA1143, TNRC6C, NFYB, PRPSAP2, FOXJ1, MSI2, CCNB1, AKAP9, ARIH1, PSMC1, CDCA5, RRAGC, RAMAC, IPO7, GTF2F2, PUS3, BTG2, CDC5L, SHE, PLEKHA3, ARL8A, THUMPD2, DDX42, RTN1, ARHGAP10, MPHOSPH9, ZNF91, LCORL, MAP2K3, DHX38, MRM3, HDGF, CHD2, CCDC43, INTS6, GNL2, ARG2, PLRG1, RBM15B, UBE2B, CDKN2C, AGO3, DST, UBE3A, UBQLN1, PTPRK, MNAT1, HMGCS1, PWWP2A, SUCLA2, CENPF, INSR, YWHAG, TAF1D, WSB1, CTNND1, ZNF639, STAG2, YAF2, PRAME, RNF216, CCK, SMAD5, LSM14A, RAB22A, CTDNEP1, WNK1, RYBP, TMEM126B, COPS4, CCAR1, ANP32E, MARK2, ZBTB44, ESRP1, ANKRD11, VPS4B, BYSL, CSNK2A1, TOP3A, TUBA1C, ATG10, KIF9, TLX3, TIAL1, PRR14, HJURP, TUT4, ZBTB35, ATRX, PYCR1, PSMD1, PRRC2A, HOXC9, PDPK1, PPM1A, CDK19, CHST9, POLR1F, NCAM1, FHL2, CDK1, KPNA2, HMGB3, CEP350, TCF4, MAP4K4, BRD8, RNMT, TSPAN13, KDM5B, PPP2R5E, ZNF326, KIF22, CCNB2, TOB2, KDM5A, MAD2L1, PHC2, ING2, CRNKL1, LURAP1L, SRP54, ENDOG, ICE1, ARMC10, NOB1, TCAF1, SLU7, PDAP1, CEP126, REPIN1, GSK3B, KMT2A, RTN4RL2, TIA1, UTP23, SMURF2, SRRM3, GPATCH2, GAPVD1, WDR33, DNAH14, PIEZO2, DCAF13, RGS16, PIF1, TRIT1, MXD3, COL9A2, CTCF, DIDO1, RBFOX1, SPTBN1, RNF40, GRXCR1, ZNF804A, RHBDD2, PDCD7, CREB5, GOLT1B, MARCKS, CKAP2L, TOGARAM1, VAPB, FKBP4, C1orf52, SPSB3, NUP50, NEK2, CBFA2T2, CEP63, KCMF1, PTBP1, GAR1, MRTO4, EPC2, DXO, ARF4, KIF21A, RIF1, CNOT4, CNOT2, RBMX, SF3A2, PPM1D, CDC25B, WDR43, ZZZ3, OSER1, PSMC2, GSE1, SF3B4, TSG101, TCERG1, GOLIM4, MRPL48, LEMD2, FN3KRP, NUP153, IST1, YLPM1, CENPN, RBFOX2, COPS5, ZNF770, SIX3, GADD45G, FANCF, NR1D2, GLCCI1, CALCB, PNPLA8, PRPF31, NOL4, PRPF19, ZNF12, WDR82, CKS1B, HNRNPUL2, MSC, CD2AP, PPP2R1A, FBXO5, CENPA, STRN3, MRPL3, WRNIP1, PABPN1, CLDN3, DDIT3, DLD, FAM3C, POU4F1, EXOSC3, KMT5B, FOXK2, CREBZF, EFNA1, HSP90B1, KRT19, ZNF791, MED27, ZNF121, MRPL9, MAML1, LRRC8B, SSBP2, TFAP2D, PRPF38A, NCAPG, VEZF1, ZNF148, PSMD11, MED19, TNPO1, CTXN1, DCAF7, ZCCHC10, UCK2, ZNF3, RAD23B, FAM168B, CD163L1, PSPC1, UNG, ZBED11, TSLIG2, SATB1, SRGAP1, SCAMP1, LMAN1, ESF1, DPM1, KLHL23, TUBE1, KGD4, KDELR1, HSPA4, MRPL50, RLIG1, SFSWAP, DYNC1I2, EBF1, DDX10, SBDS, CCDC112, CCDC174, GFI1, BEND5, COIL, PIAS4, RAB5B, BCLAF1, CFAP20, SYT4, EMC9, SREK1, ATXN7L3B, DNAJB6, CKAP2, SHOX2, RIOK1, KIFC1, CDC34, DDX39A, GGPS1, DUSP10, FEZ1, ACIN1, PLEKHG4B, STIP1, CHEK1, LUZP1, NOL10, TMEM38B, PFDN4, FSCN1, EXOSC8, SINHCAF, MCAT, TRAP1, CADM1, GRM8, MYEF2, PITX2, CPSF4, CYTH2, INTS15, SMPDL3A, NFASC, CEP152, GSTA4, TBCC, PCSK2, CCNA1, DESI2, SNRNP200, CFAP36, H2AX, FAM174A, GFOD1, TMEM74, ADNP, AASDHPPT, LRRC47, PALM, DHX9, PSMD3, SNW1, TERF1, ALKBH5, PIMREG, RTN4, RICTOR, DNAJA2, TARDBP, WASL, HNRNPC, MAD2L1BP, ZNF24, ARHGEF7, ID3, JUN, TFAM, ZC3H11A, KAT6A, ZFAND3, MRPS9, CDK12, SLC25A38, RBM24, PCNT, DPYSL3, EBNA1BP2, SARNP, ATXN2L, UBE2C, CITED2, GCNT2, NFKBIL1, MKI67, ATP2A2, OBI1, RSF1, RND3, ELAVL4, ROBO1, EXOC5, BASP1, RAB11B, CDK5, ABCF2, ZNF431, SNAP25, RBM23, ENTREP3, KBTBD2, AHDC1, BAZ2B, GOLPH3, MARCHF6, GATAD2B, XPO1, KAT5, RFC3, CDKN1C, EIF2B2, RPGRIP1L, LUC7L, TBC1D10B, NUDCD1, SOX2, RANGAP1, HMGB2, SYNRG, TOPORS, TNRC6B, CENPE, C1orf50, MGME1, HSPA1A, YIPF6, SNRNP48, YARS1, EIF2B4, EMC8, ETFDH, TOP2B, KRCC1, PEG3, POLR1H, CCNG1, DUSP8, UBE2S, WDR74, TP53, LPIN2, CDC73, THUMPD1, RBM22, ZFAND2A
Column: ADVS-12-2406624-s002.xlsx-Table_S2-Unnamed_24

Paper: PMC11831569 (part 6 of 10)
